Source: Rummagene, which extracts columns of genes from supplementary tables. Genes are given as human symbols even where the study used another organism, and not in the table's order.

Genes (6): PECAM1 CD34 NT5E THY1 PTPRC CD19
Column: 13287_2026_5236_MOESM2_ESM.docx-0-Unnamed_0

Paper: PMC13746758
